Paper: PMC11100165
Gene lists read by software from the paper's tables and supplementary files (Rummagene). Names were converted to human gene symbols, whatever the organism studied; row order is not kept.

Column: 13059_2024_3250_MOESM9_ESM.xlsx-Table_S1_IRD_genes_diff_3D-Unnamed_1
Genes (289): WHRN, TTLL5, CNGB3, NMNAT1, AHI1, LZTFL1, EXOSC2, CFAP418, RP1, SAG, ITM2B, PEX7, TTC8, PDE6G, NPHP1, SF3B2, INVS, DRAM2, RHO, RB1, OPN1SW, TIMM8A, PDE6C, PEX1, CYP4V2, HGSNAT, KIF11, TRPM1, TEAD1, PCYT1A, SLC7A14, CFB, PANK2, COL11A1, EYS, WDR19, SEMA4A, PRPF31, RDH12, SPATA7, BBS10, RIMS2, TTPA, BBS12, IFT81, CFAP410, SAMD7, CNGA1, KCNV2, TMEM237, PRDM13, GNB3, OPN1LW, UNC119, ARL6, RTN4IP1, SLC25A46, SAMD11, OPA1, EFEMP1, ADAMTS18, LAMB2, NDP, NEUROD1, NEK2, RGS9BP, IFT140, BBS9, CDH23, POC1B, CERKL, BEST1, ABCA4, OAT, TMEM216, PRCD, CLRN1, AFG3L2, AHR, NPHP3, ABHD12, ABCC6, HTRA1, KIAA1549, CTNNA1, PRPF4, RPGRIP1L, ELOVL1, CLN3, DMD, SLC6A6, CDHR1, OTX2, TRIM32, RGS9, BBS4, GDF6, SPP2, JAG1, RP2, GUCY2D, NR2E3, PRPH2, FBN2, CEP19, DYNC2H1, CEP164, RS1, OFD1, BBS2, COL2A1, RP9, IMPG2, IMPG1, ARHGEF18, PRPF8, CFH, IFT27, CHM, PEX2, MTTP, RIMS1, RDH11, LRIT3, EMC1, TULP1, ARSG, IFT38, RPGRIP1, LAMA1, CEP78, VCAN, CEP250, MAK, POC5, RD3, IFT172, ELOVL4, SDCCAG8, PDZD7, RBP3, FLVCR1, PRPF3, SCLT1, ARMS2, LRP5, ASRGL1, FSCN2, LRAT, PITPNM3, MYO7A, BBS1, GRM6, KIF3B, BBS5, SCAPER, ARL3, HARS1, USH1C, TUBGCP4, PRPS1, MTRFR, NYX, DHDDS, PAX2, CSPP1, MAPKAPK3, RLBP1, GNPTG, ATF6, MFN2, ERCC6, CA4, TUB, ZNF423, NPHP4, WFS1, TSPAN12, RAX2, HMX1, ATXN7, IMPDH1, KCNJ13, GPR179, RPE65, PGK1, ESPN, PLK4, ADGRV1, GRK1, RCBTB1, GUCA1B, SLC24A1, PCDH15, OPN1MW, PROM1, NR2F1, CNGA3, RAB28, HK1, PDE6H, IFT43, CLCC1, RGR, KIZ, ADIPOR1, CIB2, RPGR, TLR4, GRID2, PHYH, DTHD1, POMGNT1, CNNM4, ADGRA3, CCT2, CDH3, REEP6, C1QTNF5, ZNF408, MKS1, C2, OPA3, COL9A1, SNRNP200, ALMS1, USH1G, CRX, MKKS, IDH3B, TUBGCP6, GNAT2, MERTK, CWC27, TOPORS, CC2D2A, TIMP3, RBP4, FAM161A, CRB1, PEX6, PNPLA6, PCARE, GUCA1A, C3, IDH3A, MFSD8, FZD4, TRNT1, HMCN1, KLHL7, PLA2G5, CACNA2D4, PDE6A, PRPF6, USH2A, IFT88, NBAS, GNAT1, BBIP1, DHX38, CAPN5, PDE6B, ADAM9, LCA5, TLR3, ZNF513, RP1L1, CNGB1, ACO2, RDH5, FBLN5, BBS7, TMEM126A, ACBD5, AGBL5, ROM1, WDPCP, NRL, AIPL1, MVK, TREX1, CABP4, CEP290, ARL2BP, MFRP, INPP5E, CACNA1F, IQCB1
